Paper: PMC9947478
Gene lists read by software from the paper's tables and supplementary files (Rummagene). Names were converted to human gene symbols, whatever the organism studied; row order is not kept.

Column: Table3.XLSX-Sheet1-Unnamed_4
Caption: Click here for additional data file
Genes (79): SMARCC1, PEX26, HSDL2, ARIH2, MICAL3, BMP5, SHISA5, RXRB, KIF9, BEND7, TNS1, OGDHL, HSD17B8, RUFY4, CREG1, C10orf53, NCKIPSD, HMGCLL1, RCSD1, SEPHS1, RBM15, MAPK8, UCN2, UCMA, RING1, ZNF423, TUBA8, IRF8, SLC25A20, SLC26A6, IP6K2, KIAA1958, ABCA12, SLC16A4, NBEAL2, SLC39A7, SETD2, CELSR3, CHAT, BID, PTPN23, CD247, WDFY4, KCNU1, PROK1, OPTN, KCNA10, PLCB1, CSPG5, ARHGAP22, LAMTOR5, PARG, POU2F1, PTBP3, MPZL1, PTH1R, PRPF18, KCNA2, FN1, CDH19, MYL3, PHYH, PRKAR2A, SUSD1, UQCRC1, ARPC2, TMEM89, COL11A2, SCAP, PFKFB4, ELP6, SOX11, USP18, BCL2L13, SLC18A3, MCM10, CCDC12, KCNA3, ATIC
